Paper: PMC7212444
Source: Rummagene, which extracts columns of genes from supplementary tables. Genes are given as human symbols even where the study used another organism, and not in the table's order.

Column: fcell-08-00217.nxml--ARF_ARL
Caption: GAPs has been shown to be modulated in several types of cancer (Tables 1, **2**)  Expression of ARF GEFs in human neoplastic tissues and cancer cellsCytohesin 1Cytohesin 2Cytohesin 3BRAG2BIG2EFA6ASAP1ASAP3AGAP1AGAP2GIT1GIT2SMAP1ARFGAP3ARAP3
Genes (16): ARF1, ARF3, ARF4, ARF6, ARFRP1, ARL11, ARL13B, ARL14, ARL2, ARL3, ARL4C, ARL4D, ARL5A, ARL6, SAR1B, TRIM23

Column: fcell-08-00217.nxml--ARF_GEF_GAP
Genes (12): AGAP1, AGAP2, ARAP3, ARFGAP3, ARFGEF2, ASAP1, ASAP3, GIT1, GIT2, IQSEC1, PSD, SMAP1
